Paper: PMC10562728
Source: Rummagene, which extracts columns of genes from supplementary tables. Genes are given as human symbols even where the study used another organism, and not in the table's order.

Column: fcell-11-1258843.nxml--Protein
Caption: main pathways and molecules involved in the EMT-modulation of intestinal fibrosis associated with IBD (**Table 2**)  Molecular mechanism implicated in upregulation of type-2 EMT in IBD samples, and in vivo and in vitro IBD related models. The symbol “/” indicates treatment. Advanced oxidation protein products (AOPPs); Carbohydrate sulfotransferase 15 (CHST15); Crohn’s disease (CD); Bone morphogenic protein-7 (BMP7); Dextran sodium sulfate (DSS); Dickkopf-homolog-1 (DKK1); Intestinal epithelial cell (IEC); Interferon (IFN); lipopolysaccharide (LPS); Parathyroid hormone-like hormone (PTHLH); parathyroid hormone receptor 1 (PTH1R); protein kinase A (PKA); Runt-related transcription factor 2 (Runx2); Sonic Hedgehog (SHH); Trinitrobenzene sulfonic acid (TNBS); Tumour necrosis factor-like ligand 1A (TL1A); Transititonal cells lining the fistula tract (TC); Transforming growth factor (TGF); Interleukin (IL); Tumour necrosis factor (TNF); Toll-like receptor 4 (TLR4); Ulcerative colitis (UC); Zinc-finger E-box-binding (ZEB)TGFβIL13DKK1TL1AIL22IL17AIFNγSHHWNT2b/FZD4SUCNR1AXLTLR4AOPPsZNF281CHST15PTHLH
Genes (12): SUCNR1, IL13, TLR4, IL22, SHH, TNFSF15, CHST15, IL17A, AXL, DKK1, PTHLH, ZNF281
